Paper: PMC12813323
Source: Rummagene, which extracts columns of genes from supplementary tables. Genes are given as human symbols even where the study used another organism, and not in the table's order.

Column: mmc1.docx-1-Gene
Genes (6): GAPDH GCG INS MAFA PDX1 SLC2A2
